Gene lists read by software from the paper's tables and supplementary files (Rummagene). Names were converted to human gene symbols, whatever the organism studied; row order is not kept.

Genes (90): TRIOBP, VCX3B, KRTAP5-7, DRD4, ZNF208, GLB1L2, KRTAP4-3, AHNAK2, ZNF676, PRB3, NPIPB6, ABCC6, NPIPB4, ELOA2, CRYBG2, GHR, TRIM48, KRTAP4-1, MUC3A, NRAP, GOLGA6L1, TNNT3, PRB4, TNFRSF10D, MUC4, KRTAP5-4, RRBP1, FANCD2, STOX1, GOLGA6L26, SPATA31C2, SBSN, ARMCX4, HRCT1, PRAM1, ZNF626, PER3, MUC17, C16orf96, ANKRD36, CEL, KLF18, SPDYE3, GOLGA6L6, DSPP, MUC19, CTRB2, CFAP276, FLG, GDAP1, LNP1, ZNF880, LCE1D, NACA, SAMD1, FOXO6, ZNF140, NBPF10, ANKRD36C, IGFN1, KRTAP10-6, ZNF860, PLIN4, KLHDC7B, SMN2, JAKMIP3, MUC6, TUBA3E, PRR36, MAP2K3, MUC20, SPATA31C1, NPIPB13, NBPF20, KRTAP5-1, KRTAP2-2, GBP3, UBC, HMCN2, CGREF1, NPIPA1, SSC5D, MUC12, FMN2, HP, NACAD, NBPF1, KRTAP4-7, GOLGA6L2, OR8U1
Column: media-1.xlsx-coding_SVs_annotation-GENE_OVERLAP

Genes (24): NRG3, TFPI2, CD99, VIM, CGA, TTR, HMGB2, CHGA, IGFBP5, TFF3, PCSK1, DCC, EPCAM, PTGDS, CRIP1, NKAIN2, SULF1, WFDC2, TPH1, CALCA, DAB1, CSMD1, DLK1, SGCZ
Column: NIHPP2024.02.12.579917V1-supplement-1.pdf-2-LNTL6

Genes (87): WFDC2, IGFBP5, DCC, SGCZ, CENPF, DAB1, COL1A2, RSPH1, NUSAP1, CNTNAP2, TPH1, LGALS1, CDH18, HTR2C, RPL3, GALNTL6, TENM2, MDK, PCP4, RTN1, TPPP3, DLK1, ABCA8, ADGRL3, PTGDS, CSMD1, PTTG1, KRT19, NRG3, S100A11, CGA, GRID2, CNTNAP5, S100A10, RSPO2, HOATZ, PON2, CALCA, NRG1, PCLAF, ID3, NKAIN2, SCG2, RPS4X, GNG11, TTR, SULF1, CKS1B, TPBG, NALF1, CKS2, TOP2A, PTN, ADARB2, VCAN, CRIP1, RBFOX1, UBE2C, H4C3, MFAP4, TFPI2, VIM, AGR2, NCAM2, SAT1, CHGA, CFAP126, PCSK1, KRT8, TFF3, ANXA2, BEX5, CTNNA2, EPCAM, GNRH2, KRT18, TPM2, HMGB2, CD99, RPS12, RPRM, UTS2, KRT17, CIMAP3, RPS6, FGF14, CD9
Column: NIHPP2024.02.12.579917V1-supplement-1.pdf-5-TUBB2A

Paper: PMC10888955
